Gene lists read by software from the paper's tables and supplementary files (Rummagene). Names were converted to human gene symbols, whatever the organism studied; row order is not kept.

Genes (6): GAPDH IL6 MMP13 MMP3 PTGS2 SOX9
Column: 12951_2022_Article_1758.nxml--Gene
Caption: were post-treated with MS NPs, MC NPs and MCS NPs followed by stimulating with **1**  The primer sequences used for qRT–PCRGAPDHAcanCol2a1SOX9MMP3MMP13HIF-2αIL-6Adamts-5COX-2

Paper: PMC9847079
